Paper: PMC9733344
Gene lists read by software from the paper's tables and supplementary files (Rummagene). Names were converted to human gene symbols, whatever the organism studied; row order is not kept.

Column: 13195_2022_1127_MOESM21_ESM.xlsx-SYNGO_up_input_list-your_genelist_input
Caption: of several actin and intermediate filament cytoskeletal proteins, specifically INA, NEFH, NEFL, NEFM and MYH**10**  Additional file 21: Supplementary dataset 10. SynGO annotation of significantly regulated proteins in the APP VEH vs. APP SUL comparison
Genes (175): ATCAY LONP1 OGDH HEXB PCCB PNPLA8 HSPA1L CLCN6 LRPPRC USP9X DMXL2 DNM1L NMNAT3 APH1B CLYBL ABAT PFKL ALDH2 PC CRYM PDK1 POLDIP2 HSD17B8 GDAP1L1 SUCLG1 NDRG4 OGT CCT2 EEA1 AP3D1 NIPSNAP1 TUFM AK4 VPS35 HSPA4 XPO7 CTSD CPLX3 CCT4 CLTB ST13 NCSTN MAP2 HK3 BCAT1 DBT HSPD1 PCK2 ASL HSP90AB1 XPO1 IDH3A FH MCCC1 CSDE1 HSD17B10 PFKP HIPK2 FAM171A2 TXNRD2 SDR39U1 RNH1 GOT2 DNAJA1 SNCB RUFY3 HK1 ALDH1B1 PACSIN1 CNDP2 DOCK9 HSPE1 ROGDI CUL2 CCT8 SUCLA2 KIF2A HIBADH CAND1 ACLY KIF5B CLVS1 CS KIF21A PPP2R5C PDCD6IP ATP5F1D HSPA4L CCT7 BPHL WDR7 CLPP GLS HSPA9 ME2 FAM171B CCT3 ACOT9 DNM3 RGS12 NDUFAF2 APBA1 CNR1 IDH3B MRRF TIMM44 RUNDC3A ATP6V1H WDR44 RGS14 DNAJA2 BIN1 FASN RELCH SYNJ1 AP3B2 SOD2 APP CLU MCCC2 DNAJC6 CADPS2 SLC25A25 VAT1 GFM1 CCT5 MAPK1 PSEN1 NPEPPS C2CD4C OPA1 AK3 NUCB1 TRAP1 ATP6V1A PNPT1 TNC YJEFN3 NWD2 TCP1 HSBP1 CCT6A NT5DC3 CADPS PCCA PPID EHD1 PHF24 APLP2 DPYSL3 ALDH5A1 FKBP4 HSPH1 STIP1 HSP90AA1 NSFL1C WDFY3 RAD23B HEXA SYN3 HK2 NIPSNAP3B DOCK11 IARS2 IDH1 APOE DYNC1H1 SNAP47 CYB5R1 FAM149A PDE2A PEA15 KIF5C DPYSL5 PSMA5

Column: 13195_2022_1127_MOESM21_ESM.xlsx-SYNGO_up_input_list-gene_hgnc_id; 13195_2022_1127_MOESM21_ESM.xlsx-SYNGO_up_input_list-gene_symbol; 13195_2022_1127_MOESM21_ESM.xlsx-SYNGO_annotations_up_proteins-gene_hgnc_id; 13195_2022_1127_MOESM21_ESM.xlsx-SYNGO_annotations_up_proteins-gene_symbol
Genes (42): HSP90AA1 KCNA4 TUFM MAPK1 BIN1 EEA1 ATP6V1A ATP6V1H SYNJ1 EHD1 TNC AP3D1 PACSIN1 ROGDI CPLX3 PSEN1 DMXL2 WDR7 APP OGT SLC18A1 SNCB APOE SNAP47 NCSTN MAP2 CNR1 DNM1L CTSD CADPS CLU CADPS2 DPYSL3 APBA1 VPS35 RGS14 KIF5C APLP2 DNAJC6 DNM3 CLTB SYN3

Column: 13195_2022_1127_MOESM21_ESM.xlsx-SYNGO_annotations_up_proteins-your_genelist_input
Genes (42): PSEN1 CNR1 ROGDI BIN1 PACSIN1 MAP2 VAT1 HK1 EEA1 DNM3 CADPS CPLX3 AP3D1 APLP2 OGT CLTB APP NCSTN CADPS2 HSP90AA1 TNC DNAJC6 SYNJ1 WDR7 ATP6V1H CLU SNCB DMXL2 APOE KIF5C DNM1L VPS35 RGS14 MAPK1 APBA1 SYN3 EHD1 CTSD TUFM SNAP47 ATP6V1A DPYSL3

Column: 13195_2022_1127_MOESM21_ESM.xlsx-SYNGO_down_input_list-
Genes (348): ALDOC PTPRJ EPHB2 GRID1 EPB41L3 KRT1 STX1B BCAN INA PLCB3 ATP2B3 PLXNB2 ACSL3 CNTNAP2 SLC38A3 EFCAB5 HNRNPA3 ALDH1L1 SLC8A2 EZR CADM2 PTPRD CNP VIM MTHFD1 PTPRZ1 SPTB SLC4A4 ATP1A4 SPTBN4 OMG DAAM1 AQR ITPR1 MATR3 RYR3 VCAN KRT2 SLC12A6 KRT77 PLXNA4 MPP2 PLPPR4 KCNB1 LGI1 PALM EPPK1 ATP1A3 KCND2 CLMN HSD11B1 KRT79 LRRC7 GPRIN1 ANXA6 GPC1 GUCY1B1 HNRNPU DBH STRN4 RHOG MPRIP SYNE1 PLEC KCTD16 ALCAM SCN2A MPP3 RBM3 KRT19 EFR3A LARS1 ANP32B ACTN2 SIRPA PPP1R9A MTDH DAGLA SEMA7A HNRNPM LLGL1 SLC4A7 TMOD1 EDC4 ASPNAT GRM5 ATP1A1 SLC2A1 IL1RAP GNAS MAP1B CORO7 ADAM11 SLC4A8 HSPA12A L1CAM MECP2 CACNA1C PALM2AKAP2 EPRS1 KHSRP CNTN1 WIPF3 PTPRS DHRS7 PRKCG PLPPR2 ANKRD63 ABCC8 HHATL BIRC6 LRP1 DES SCN5A ALDH3B1 PTPN1 GRIA3 ABLIM2 CRACDL KIAA1549 CD47 ATP1A2 EPB41 SNRPD2 TAGLN3 DOCK10 TNR EIF3A CTNNA2 SLC12A2 HCN2 IGSF8 GPRIN3 ANK1 FRRS1L DMTN SLC24A2 TLN1 MACF1 CACNA2D1 SLC1A3 SLC12A5 RYR2 CCNY OLFM1 MAG GNAZ FMNL2 CACNA1E NRXN2 ITGAV PLXNB1 SIPA1L3 EPS15 KRT5 DBN1 AKAP5 GNA11 FIBCD1 TJP1 GUCY1A2 NEBL EPB41L1 PLXNA2 KRT85 GRIK2 GPT CPM NEFL ATP2B1 CNTN2 CSPG4 KRT17 RTN1 IQGAP2 RGS7BP SYT7 GRIN2A BUB3 LMNA ADSS1 GPR158 MYO6 CORO2B SPTBN2 KRT6A RTN3 EWSR1 QKI SLC1A2 KCTD12 DPP6 SYNPO DDAH1 MAP7D2 MSI2 ADD3 NEGR1 CACNA2D2 LUZP1 LRRC8A GPC4 MAP1A MSN CCDC177 CPNE1 SLC27A1 TARS3 BSG MAGI1 LMNB1 EPB41L2 ITFG1 SPTAN1 KRT8 SLC3A2 NEFM AGPAT3 SEZ6L2 ADD1 NECTIN1 CNTN3 IGSF9B CTNNA1 DLG3 NFASC CHRM1 HNRNPA2B1 GFAP CDKL5 MYH14 LMO7 TRPM3 GABRA4 CSRP1 KRT14 CNTNAP1 ADCY2 ADCY9 RANBP2 GLUL KRT7 SCN8A GJA1 MYCBP2 NTRK3 CNTFR ATP1B2 ARHGEF2 TMPO KCNIP4 KRT76 ATP2A2 VCL FUS SIPA1L1 SORBS2 ANXA11 GRM2 CTNND1 ACTR3 DOCK4 MBP PAG1 PTPRA GNAQ GSTM5 ADD2 PALS2 PLXNA1 ARPC2 PRKAR2A NPTN SUB1 HNRNPUL2 ANK3 MYH9 PACSIN3 ATP2B2 GRIA1 NSF SLC6A11 PPP1R9B STXBP6 NEFH AGAP2 NRCAM GPM6B LYN IDE ANK2 SORCS2 EMD SYNGAP1 NUCLEOLIN MYO1D MYO5A KRT73 NCAM2 ACSL6 SND1 ARRB1 HNRNPK ENPP6 MGAT4B PSD CHL1 ACTN4 LMNB2 SNRNP200 MOG ACTR2 CNTN4 HNRNPR GALNT1 ERMP1 SPTBN1 MTCL3 SIRT2 ADAM23 ACSBG1 TJP2 CTTNBP2 PLXND1 PRNP PKP2 KALRN PREX2 KCNMA1 CNOT12 GABBR2 SCN3A GJC3 GABBR1 ATP12A SCN1A ITPKA DST AJM1 ERC2 GRIA2 ATP1B1 LMTK3 DAAM2 KRT16 PRXL2A GPC5 NCAM1

Column: 13195_2022_1127_MOESM21_ESM.xlsx-SYNGO_down_input_list-gene_hgnc_id; 13195_2022_1127_MOESM21_ESM.xlsx-SYNGO_down_input_list-gene_symbol; 13195_2022_1127_MOESM21_ESM.xlsx-SYNGO_annotations_down_proteins-your_genelist_input; 13195_2022_1127_MOESM21_ESM.xlsx-SYNGO_annotations_down_proteins-gene_hgnc_id; 13195_2022_1127_MOESM21_ESM.xlsx-SYNGO_annotations_down_proteins-gene_symbol
Genes (124): CNTN1 SLC3A2 MAGI1 GABBR1 LYN FRRS1L SLC1A2 ACTR2 ADD1 GRIA1 ITPKA SYT7 CACNA2D1 NEFL NSF ATP2B2 IL1RAP GPC4 OLFM1 PTPRD HNRNPUL2 SCN8A AGAP2 ATP1A3 GRIN2A SIRT2 ADD3 PTPRS HNRNPA2B1 PTPRA LRRC7 TNR CHRM1 GRM5 CTTNBP2 ITPR1 EZR STX1B PPP1R9B CTNND1 MYO5A GRM2 PLPPR4 CNTNAP2 SCN1A EIF3A SPTAN1 SPTBN2 PRKAR2A GRIK2 PPP1R9A CACNA1C CTNNA2 NTRK3 NRCAM EPS15 INA GABRA4 HNRNPK ARPC2 CNTNAP1 PTPRZ1 NCAM1 ACTR3 KALRN ACTN2 ADD2 SCN2A ERC2 HNRNPM QKI KCNB1 NEFH ADAM23 RGS7BP GABBR2 CNTN2 SPTBN1 SYNPO AKAP5 PLXNA4 MYO6 NEFM MECP2 PRKCG SIPA1L1 NECTIN1 GRIA3 ATP2B3 SLC6A11 ARHGEF2 SPTB L1CAM RTN3 DOCK10 PSD SYNGAP1 SYNE1 KCND2 BCAN DBN1 CACNA1E HNRNPU SLC8A2 NPTN GRIA2 VCAN KCNMA1 LGI1 GUCY1B1 GRID1 PLXND1 HNRNPA3 MPP2 CDKL5 DAGLA GPC1 IGSF9B NRXN2 ATP2B1 ALDOC EPHB2 PLCB3 DLG3

Column: 13195_2022_1127_MOESM12_ESM.xlsx-WT_VEH_vs_APP_VEH_AD_proteins-gene_symbols_or_id; 13195_2022_1127_MOESM23_ESM.xlsx-APP_VEH_vs_WT_VEH-gene_symbols_or_id
Caption: We subsequently investigated the effects of SUL-**1**  Additional file 12: Supplementary dataset 1. differential expression analysis (DEA)
Genes (498): RAD23B ERMP1 HSPA9 DBT EEA1 GRIA3 NEFM EHD1 AP3B2 NPTN SPTAN1 FIBCD1 SORBS2 HSD17B10 XPO1 CAND1 NIPSNAP1 HNRNPA2B1 LYN CUL2 SLC2A1 LMTK3 ARHGEF2 ATP6V1A GFM1 ATP1B2 NRCAM ACLY PDCD6IP EFR3A GPRIN1 VPS35 ADAM11 PALS2 FH SNAP47 POLDIP2 DLG3 LMO7 KALRN GPC1 PTPRJ DBH CNR1 CRACDL KRT5 ANK3 PLPPR2 PC ARRB1 PPP1R9A ITGAV CS MAP2 XPO7 ADD3 SLC6A11 KIF21A FRRS1L DMXL2 KCTD12 CPM MAGI1 SUB1 CNDP2 IDE PAG1 CYB5R1 CRYM SYN3 NMNAT3 ADD2 ALDH5A1 IDH3A ACTN4 KIF5C TMPO GJA1 TRPM3 EPB41 GFAP GNAZ ADSS1 CCT8 CD47 CCDC177 APH1B IGSF9B EPB41L3 ERC2 LRRC8A CLPP IQGAP2 NEFL PCK2 ITPKA SYT7 CLU NCAM1 SEMA7A PLXNB1 DOCK9 AKAP5 PPP2R5C YJEFN3 CHL1 CPNE1 RYR3 CORO7 KRT1 SLC3A2 MAP1B AGAP2 AJM1 PTPN1 APOE BUB3 SLC4A7 PDE2A HSPH1 KIF5B EIF3A QKI ACTR2 ATP1A3 GALNT1 SLC4A8 MCCC1 RGS14 CSRP1 PTPRD ATP2B2 GPR158 PTPRA HSD17B8 LGI1 GRM5 HSPD1 FAM171A2 SPTBN1 SYNGAP1 GRID1 NRXN2 TJP1 ANP32B RBM3 NDRG4 HSPE1 SNRNP200 IGSF8 MPRIP DNAJA1 WDR44 PLXNB2 CHRM1 GUCY1A2 STXBP6 CLYBL RHOG DMTN CACNA1C CNTN3 APP GJC3 ATP1A1 MYO5A ALDOC TNC CCT6A CLVS1 KCND2 CACNA2D1 RYR2 CNP AQR EFCAB5 PLEC SLC4A4 ALDH3B1 ATP2B1 ATP2A2 GPC4 SLC24A2 ATP1A2 BIRC6 RGS12 DPYSL3 BCAT1 PACSIN1 DAGLA GPRIN3 CCT2 ADCY9 CACNA2D2 PPID SUCLA2 FMNL2 MACF1 CNOT12 NCAM2 DAAM1 SPTBN4 SLC1A2 DYNC1H1 ITPR1 ABCC8 PFKL ATP1B1 SLC27A1 GLUL STIP1 HIBADH ATP2B3 STRN4 DOCK10 KRT16 PCCA RNH1 IL1RAP ADAM23 EWSR1 HCN2 MAP1A PSMA5 WDFY3 BIN1 TXNRD2 PKP2 EPS15 RUNDC3A DPYSL5 SNRPD2 CCT7 PNPLA8 PFKP NCSTN SLC12A5 MYO6 DHRS7 RTN3 GOT2 VAT1 EPB41L2 EPRS1 SORCS2 ASL ROGDI WIPF3 VCAN KCNMA1 GRIN2A GABRA4 FASN ATCAY DST CPLX3 NT5DC3 KCNB1 MAG HSBP1 DNM1L PTPRZ1 VIM DNM3 ATP6V1H GRM2 MAPK1 PRNP CLMN NPEPPS SEZ6L2 IDH3B PHF24 EDC4 TRAP1 RTN1 LONP1 OGDH PLXND1 MTCL3 CCT4 PRKCG CNTNAP2 EPB41L1 RGS7BP TARS3 TAGLN3 ACSL3 MRRF AK3 AP3D1 CCT3 CTNND1 HSPA4L GUCY1B1 SYNJ1 GRIA2 DOCK4 DPP6 GRIK2 CLTB ADCY2 PEA15 ANKRD63 HEXA SIRPA ALDH2 HSP90AB1 ANK2 EPHB2 SDR39U1 RUFY3 KCNIP4 ABLIM2 ANXA11 CCT5 SYNPO SOD2 MATR3 NTRK3 NWD2 CNTFR MGAT4B ACTR3 NDUFAF2 HSD11B1 SIPA1L3 MCCC2 PALM KIF2A HEXB NEGR1 HIPK2 PRXL2A STX1B NFASC DDAH1 GABBR1 SND1 LMNA IDH1 LARS1 CTTNBP2 BCAN NUCLEOLIN PLXNA4 C2CD4C CSDE1 GNAS SLC25A25 HNRNPUL2 GPM6B BSG TNR MTDH ABAT EZR GRIA1 PLXNA1 PRKAR2A SLC1A3 TCP1 HNRNPM MYO1D HNRNPA3 MTHFD1 MOG IARS2 LMNB1 KIAA1549 PDK1 CTSD TIMM44 SLC12A2 DBN1 PTPRS PNPT1 SLC8A2 HSPA12A MAP7D2 HNRNPU L1CAM HSP90AA1 FKBP4 HK1 TMOD1 CADPS LMNB2 PACSIN3 LRPPRC DAAM2 PSD SNCB SCN8A MBP NEBL PLCB3 KHSRP CNTN1 ACSBG1 CTNNA2 HSPA4 TLN1 EMD MECP2 SPTBN2 ST13 LRRC7 GDAP1L1 ALCAM ANK1 SIRT2 APBA1 ACSL6 DOCK11 KCTD16 TUFM LUZP1 PALM2AKAP2 MPP3 RELCH CORO2B GPT CACNA1E GABBR2 OMG MPP2 NEFH HNRNPK SUCLG1 GPC5 CADPS2 MYH9 CNTN2 CDKL5 SLC38A3 NSFL1C ADD1 ANXA6 OGT MYCBP2 GNA11 DNAJA2 CLCN6 HNRNPR VCL FAM149A PLPPR4 CNTN4 NUCB1 GLS MSI2 HHATL USP9X ITFG1 FUS CCNY OLFM1 NECTIN1 FAM171B ATP5F1D WDR7 KRT6A ACOT9 CTNNA1 MYH14 CADM2 PCCB ENPP6 PSEN1 SYNE1 ARPC2 INA SPTB SIPA1L1 CSPG4 ALDH1B1 CNTNAP1 ASPNAT DNAJC6 GNAQ TJP2 AK4 HSPA1L AGPAT3 ME2 LRP1 OPA1 LLGL1 PREX2 GSTM5 ACTN2 NIPSNAP3B NSF BPHL PPP1R9B ALDH1L1 RANBP2

Column: 13195_2022_1127_MOESM12_ESM.xlsx-APP_VEH_vs_APP_SUL-gene_symbols_or_id; 13195_2022_1127_MOESM23_ESM.xlsx-APP_SUL_vs_APP_VEH-gene_symbols_or_id
Caption: We subsequently investigated the effects of SUL-**1**  Additional file 12: Supplementary dataset 1. differential expression analysis (DEA)
Genes (149): GSTM1 CCT8 SPTBN2 MYO1D PGK1 LMNB2 AQP1 ANXA2 MOG MACF1 ADGRL1 CPT2 PRKCG ACSF2 ANK1 CLU PLEC WFS1 SIPA1L1 VPS13A NQO1 ACADL NEFM SPTAN1 LINGO1 EPB41L3 EEA1 ALDH2 SYNE1 SUCLG2 EFCAB5 PDCD6 CNTN1 FABP3 IDE EFHD2 ANXA7 MTHFD1 CDC42BPB MDH1 MYH10 ALDOC MYH9 ACSS1 APP VCL SPTA1 PLCB3 SPTBN4 OPA1 MSN VAT1L PZP GSTO1 MYO6 SHANK3 EML2 NT5DC3 LYN SPTBN1 TTC39C TNC SLC4A1 TMPO MAP2 GFAP ISOC1 DYNC1H1 PPP1R3F CNP GTF2I AQR ACAA2 MAG ENO1 PLXNA4 ALDH6A1 FLOT2 KRT10 CACNA2D3 CPNE1 RGS6 PDHA1 SLC6A11 GPM6B HPCAL4 CKB FLNA GOT1 NUTF2 ITPR1 CALB2 CACNA1B CDC42EP4 PEF1 SYT6 AK1 TST ALDH7A1 TTR FGG NEFL RASAL1 CHL1 DDX17 TENM2 CPNE6 PVALB PEBP1 EZR NBEA MAP1B IVD ANXA6 DNAJC7 ALDH4A1 GPC4 CP GPD2 ACE VCAM1 RBM25 NEFH LMNA BTBD17 PGM1 LMNB1 MTUS1 ACADM INA HK1 LDHB SPTB HNRNPM PDE2A ACSBG1 LLGL1 ATP1A1 ALDH1L1 RDX ETFB SLC12A2 PRKCA CKM ECI1 VIM EPHX1 GPI PRKCB

Column: 13195_2022_1127_MOESM12_ESM.xlsx-WT_VEH_vs_WT_SUL-gene_symbols_or_id; 13195_2022_1127_MOESM23_ESM.xlsx-WT_SUL_vs_WT_VEH-gene_symbols_or_id
Caption: We subsequently investigated the effects of SUL-**1**  Additional file 12: Supplementary dataset 1. differential expression analysis (DEA)
Genes (76): GUCY1B1 KIAA1217 ACAA2 SLC4A2 IDE EZR PYGB CPNE1 SORBS2 CAMKV ETFA NEFM TANC2 SHANK2 CLIC6 EEA1 KCNJ13 BCAN PC MAP6 ACAD8 TUFM DST SNX4 MACF1 COX5A DYNC1H1 AFDN HADHA ENPP2 SHISA7 LAMP2 DPP7 PYGM ITPKA CAMK2D SRCIN1 PCLO CTSD DBN1 AGL AQP1 PALS2 EPHX1 ABCB7 IQSEC1 ETFB SNCA ABLIM1 APOE ECI1 BSN CAMK2G PPP3CA AK3 KBTBD11 AGAP2 DNAJA2 GPRASP2 ALDH2 LMNA NCDN SPTBN4 ACADM LMNB2 SQOR TTR SLC12A2 PLEC HADHB CAB39L ACE ACADVL TMEM65 CLYBL SYNE1

Column: 13195_2022_1127_MOESM24_ESM.pdf-625-6_1
Caption: All data visualizations and MS-DAP parameters are included in the MS-DAP report (Supplementary dataset **13**)  Additional file 24: Supplementary dataset 13. MS-DAP report
Genes (11): BTBD17 SLC5A7 SYT7 ADGRL2 LRRC4C MATK NPTN KCTD16 IQGAP2 ATP2B3 ADGRL1

Column: 13195_2022_1127_MOESM24_ESM.pdf-625-Unnamed_6
Caption: All data visualizations and MS-DAP parameters are included in the MS-DAP report (Supplementary dataset **13**)  Additional file 24: Supplementary dataset 13. MS-DAP report
Genes (8): APP RELL2 PHF24 NCSTN DOCK9 CCDC22 APOE PSMD14

Column: 13195_2022_1127_MOESM24_ESM.pdf-626-1_1
Caption: All data visualizations and MS-DAP parameters are included in the MS-DAP report (Supplementary dataset **13**)  Additional file 24: Supplementary dataset 13. MS-DAP report
Genes (6): IDE DOCK9 APOE ARF5 PSMD2 PHF24

Column: 13195_2022_1127_MOESM23_ESM.xlsx-APP_SUL_vs_WT_VEH-gene_symbols_or_id
Caption: SUL vs. APP VEH and WT SUL vs. WT VEH (Fig. 4B; supplementary dataset **12**)  Additional file 23: Supplementary dataset 12. Mitocarta and mitoXplorer data analysis
Genes (479): FSCN1 CALB2 GAD2 PTPRZ1 CHL1 ATP6V1A SNCA UBQLN2 DMXL2 LSAMP GSR OSBPL10 SUCLG2 SLC3A2 CNTNAP2 CNTNAP1 MYO5A ACO2 GPM6B LRRC7 RAD23B FKBP4 TAGLN CACNG8 WDR44 SCRN1 FASN KCTD16 RUNDC3A NSFL1C GLS ARHGAP1 RTN1 ACE PARK7 GUCY1A1 USP9X ERLIN2 AARS1 NEFH TTR TENM2 ECI1 EGFR EHBP1 PLPPR2 KPNB1 SYNJ1 ACTR3B RTN3 AK1 TPD52L2 KCTD4 KIAA1549 NRIP3 SLC12A5 CORO2B PTPRE RELCH RABGGTA PTPRS AK4 PRKCA GRIN2B SGTA DST KYAT3 AK3 VCAN LYST IDH1 GOT2 SNCB GDA PTPRD ATP1A2 ADD2 ABAT DGLUCY AP3B2 AP3D1 CTTNBP2 VCP ACLY DGKB NME1 TUFM CMPK2 KCNIP4 RIDA ACADVL LGI1 UBE2O IQGAP2 IDH3B ACAD8 CRKL PEBP1 CNTN1 BIN1 GPI LINGO1 KCTD12 VAT1 ADCY2 TPD52 ADCY9 L1CAM MCCC2 TRAP1 PRDX5 DLG3 LDHB HSPE1 ADAM11 PLEC NIPSNAP3B PLPPR4 HSP90AB1 STIP1 GPRIN1 GRID1 NEFL ARFGAP1 RGS14 CTSD SPTBN4 ARPC2 GRIN2A ACHE PGK1 KCNB1 KIF21A SUB1 PEF1 WDR7 CNTFR RABL6 GABBR2 PCDH1 VCAM1 SLC7A8 VPS26B IDE CHRM1 TMEM163 FARSB ITGAV GAPVD1 TNR ALB EHD1 PPP1R9B EPS15L1 NPEPPS KIF1A ATP2B2 ANXA7 WARS1 ZC2HC1A PPP1R9A PLXNA4 TXN SGSM1 YKT6 SYT7 CCNY EPB41L2 ALDH5A1 HSPA12A ITPKA AMIGO1 KALRN RNH1 MCCC1 PCCA DCTN1 POLDIP2 PLXNA1 AMPD2 NCSTN IDH3A VPS35 SIPA1L3 DLG4 HAPLN1 ATP1A1 MARK1 EPHA4 PFKP DPYSL3 PC ABHD10 PRDX3 SPTAN1 PTPRA MAP1A BPHL C2CD4C SYN3 RLBP1 GPD2 SYNGAP1 PLXNB1 PZP SEZ6L2 PVALB LMNB1 PPP2R5D HSPH1 CACNA2D1 TLN2 CPLX3 CHRM3 PTPRG HSPA4L GOT1 DNAJA2 PFKM EIF4B CLTB PTPRJ FOLH1 SPTBN2 SLC1A2 TST CLYBL PCP4 CBR1 RUFY3 CAND1 HSPD1 GNA13 ALDH18A1 PGM1 VAT1L INA MRRF ENO2 PSEN1 SND1 GAD1 RGS12 MSRA PACS1 GPC4 PBXIP1 CS OAT GOLGB1 NSF PRKCG ANXA2 CNDP2 GPC1 MTDH DBN1 DNAJC6 CRACDL ANXA6 CLVS1 ACADM APH1B TBCB AP1G1 ARL15 FARSA PCCB NCAN BCAN ATCAY LMTK3 GPRIN3 UBA6 ENO1 CTNNA2 SUCLG1 RGS6 PSD CADPS2 HSBP1 ACOT7 OLFM1 UBA1 CPT2 WDFY3 PHF24 SIRPA PDCD6 YJEFN3 PGAM1 IARS2 ALDH2 CADPS SPTBN1 CADM2 MMP17 GLUD1 CLTA SLC8A2 KTN1 APOE ETFA GABRA4 PEA15 ST13 PLXND1 FRRS1L ALDH6A1 CLASP1 SOD2 PCK2 KIF2A LMO7 RYR3 ETFB SLC1A3 ADSS2 PCMT1 SH3GL2 GUCY1B1 IVD MLIP CAMK2G ADGRL1 HSPA9 NRCAM FABP3 GPC5 PAG1 HSP90AA1 NCAM1 GRIA2 EFHD2 CNTN3 AHSA1 SRGAP3 TF ARHGEF7 CPNE7 EIF3C CARMIL2 CPNE6 SLC17A6 DNM3 FH THNSL1 PDXK LRP1 GABBR1 DOCK4 PALS2 NFASC ACAA2 CCT8 RNPEP AP3S2 PSMA5 CDC42EP4 PFKL EPHB2 DOCK11 ERC2 SPIRE1 DNAJA4 AJM1 TSLIG3B AMPH GRM3 GNA11 HIBCH CPNE1 KIF5B ALDH4A1 HINT1 KRT10 DOCK9 DPYSL5 LDHA DAAM1 SERBP1 GLDC GFAP NDRG4 CCDC92 CEP170 NCAM2 RAP1GDS1 ARHGEF2 GRM2 ABCC8 USP4 DYNC1H1 KIF5C GRIA3 ATP11B ANKS1B ALCAM SUGT1 CACNA1E GNAZ KIAA0513 PRNP ALDH7A1 FNBP1L PPM1H PLCL2 BCAT2 ABHD6 ANK3 DAGLA GNAQ PGD NPTN CD47 DNM1L LTA4H PKM ATP1B2 ACSS1 SLC12A2 DYNC2H1 PRKCB HSD11B1 CORO7 SPTB RHEB PRUNE2 SCN2A GUCY1A2 OMG MPP2 VPS13C SCN8A ATP2B1 ACTR2 HIBADH MAPK1 ATP2A2 CLCN6 GRIA1 CAMSAP3 APP PDCD6IP FIBCD1 RYR2 CTNNB1 PAK2 GDI1 GMPS PACSIN1 ACSF2 USP14 PALM2AKAP2 EFR3A ME2 CCT5 DCTN2 SUCLA2 DPP6 NADK2 SLC4A1 NEFM OSBP GRM5 EHD3 ANK2 IL1RAP ASL ROGDI CAMK2B ATP12A ATP2B3 GPR158 BSG HSPA4 CTSB ANXA11 ACADL

Column: 13195_2022_1127_MOESM23_ESM.xlsx-Enrichment_APP_VEH_vs_WT_VEH-Unnamed_1
Caption: SUL vs. APP VEH and WT SUL vs. WT VEH (Fig. 4B; supplementary dataset **12**)  Additional file 23: Supplementary dataset 12. Mitocarta and mitoXplorer data analysis
Genes (54): PCCA IDH3B ACSL6 ALDH1L1 ACOT9 NMNAT3 OGDH NDUFAF2 PCCB IDE NIPSNAP3B AK4 IARS2 SUCLA2 GLS HIBADH PCK2 GFM1 DBT PNPT1 CLPP TRAP1 HSPA9 MCCC1 MRRF HSPD1 IDH3A CLYBL CS OPA1 MCCC2 ALDH2 TXNRD2 HSPE1 TIMM44 AK3 SUCLG1 HSD17B10 SLC25A25 POLDIP2 ALDH1B1 PNPLA8 ALDH5A1 LRPPRC ME2 NIPSNAP1 TUFM SOD2 DNM1L ABAT GOT2 BPHL PDK1 LONP1

Column: 13195_2022_1127_MOESM23_ESM.xlsx-Enrichment_APP_SUL_vs_APP_VEH-Unnamed_1
Caption: SUL vs. APP VEH and WT SUL vs. WT VEH (Fig. 4B; supplementary dataset **12**)  Additional file 23: Supplementary dataset 12. Mitocarta and mitoXplorer data analysis
Genes (21): ACADL SUCLG2 ALDH4A1 ETFB ACADM TST IDE ALDH1L1 ACAA2 LDHB GPD2 ALDH2 ACSS1 PDHA1 ALDH7A1 IVD ALDH6A1 ACSF2 ECI1 OPA1 CPT2

Column: 13195_2022_1127_MOESM23_ESM.xlsx-Enrichment_WT_SUL_vs_WT_VEH-Unnamed_1
Caption: SUL vs. APP VEH and WT SUL vs. WT VEH (Fig. 4B; supplementary dataset **12**)  Additional file 23: Supplementary dataset 12. Mitocarta and mitoXplorer data analysis
Genes (18): TUFM CLYBL IDE HADHA ABCB7 ETFB ACAA2 ACADM ACADVL ALDH2 HADHB TMEM65 ECI1 ACAD8 SQOR AK3 COX5A ETFA

Column: 13195_2022_1127_MOESM20_ESM.xlsx-SYNGO_up_input_list-your_genelist_input
Caption: to both the pre- and the postsynaptic domain (Fig. 3B, Figure S8A, Supplementary dataset **9**)  Additional file 20: Supplementary dataset 9. SynGO annotation of significantly regulated proteins in the WT VEH vs. APP VEH comparison
Genes (107): LDHB LLGL1 CKB ISOC1 ATP1A1 ALDH6A1 NUTF2 NEFH NQO1 AK1 GPI IVD GOT1 MYH10 ACAA2 EPHX1 LYN DDX17 HNRNPM MTUS1 AQP1 ACADM TTR MAG DYNC1H1 PEBP1 TTC39C EML2 CPT2 CP MTHFD1 VAT1L ALDH7A1 PPP1R3F SPTB MYO1D SPTBN4 CDC42EP4 ACE ALDH1L1 NEFL CNP VIM RDX EZR AQR FLNA ANXA2 SLC12A2 GSTM1 TMPO NEFM ANK1 GSTO1 PLCB3 SPTA1 PGM1 EPB41L3 EFCAB5 ALDH2 MAP1B ACSS1 PLEC RGS6 ACSF2 FGG SIPA1L1 CALB2 ITPR1 FABP3 TST CKM SPTBN1 PVALB SLC6A11 LMNA ECI1 SPTBN2 SYNE1 CDC42BPB ENO1 MYH9 ALDH4A1 ETFB LMNB2 MOG EFHD2 MSN PGK1 ACSBG1 SUCLG2 IDE MACF1 ALDOC SPTAN1 GFAP GTF2I PZP SYT6 ACADL RBM25 INA SLC4A1 MDH1 LMNB1 VCL MYO6

Column: 13195_2022_1127_MOESM20_ESM.xlsx-SYNGO_up_input_list-gene_hgnc_id; 13195_2022_1127_MOESM20_ESM.xlsx-SYNGO_up_input_list-gene_symbol; 13195_2022_1127_MOESM20_ESM.xlsx-SYNGO_annnotations_up_proteins-your_genelist_input; 13195_2022_1127_MOESM20_ESM.xlsx-SYNGO_annnotations_up_proteins-gene_hgnc_id; 13195_2022_1127_MOESM20_ESM.xlsx-SYNGO_annnotations_up_proteins-gene_symbol
Genes (24): ITPR1 EZR SYT6 PLCB3 SPTAN1 NEFH SYNE1 FGG LYN INA CALB2 RDX SPTB SPTBN2 ALDOC FLNA MYH10 NEFM SLC6A11 MYO6 SPTBN1 HNRNPM NEFL SIPA1L1

Column: 13195_2022_1127_MOESM20_ESM.xlsx-SYNGO_down_input_list-your_genelist_input
Genes (42): NT5DC3 EEA1 VCAM1 CCT8 OPA1 CACNA1B CACNA2D3 MAP2 KRT10 CHL1 VPS13A PLXNA4 RASAL1 CNTN1 TNC FLOT2 PRKCB APP PDCD6 PDHA1 ADGRL1 HPCAL4 PRKCG HK1 BTBD17 CPNE1 CLU TENM2 PEF1 GPC4 GPM6B PDE2A PRKCA ANXA7 ANXA6 DNAJC7 WFS1 SHANK3 GPD2 LINGO1 NBEA CPNE6

Column: 13195_2022_1127_MOESM20_ESM.xlsx-SYNGO_down_input_list-gene_hgnc_id; 13195_2022_1127_MOESM20_ESM.xlsx-SYNGO_down_input_list-gene_symbol; 13195_2022_1127_MOESM20_ESM.xlsx-SYNGO_annotations_down_proteins-gene_hgnc_id; 13195_2022_1127_MOESM20_ESM.xlsx-SYNGO_annotations_down_proteins-gene_symbol
Genes (20): PRKCB SHANK3 EEA1 NBEA PLXNA4 KCNA4 ADGRL1 CPNE6 TNC APP TENM2 PRKCG PRKCA CLU CACNA1B WFS1 FLOT2 CNTN1 GPC4 MAP2

Column: 13195_2022_1127_MOESM20_ESM.xlsx-SYNGO_annotations_down_proteins-your_genelist_input
Genes (20): MAP2 FLOT2 SHANK3 PRKCB TENM2 CLU CPNE6 PLXNA4 NBEA GPC4 TNC HK1 CACNA1B PRKCG WFS1 PRKCA APP CNTN1 ADGRL1 EEA1

Column: 13195_2022_1127_MOESM22_ESM.xlsx-SYNGO_up_input_list-your_genelist_input
Caption: were not associated with any specific SynGO terms (Fig. 3D and S8C, Supplementary dataset **11**)  Additional file 22: Supplementary dataset 11. SynGO annotation of significantly regulated proteins in the WT VEH vs. WT SUL comparison
Genes (59): NEFM ACAD8 ACADVL LMNB2 MACF1 KIAA1217 SORBS2 IQSEC1 BSN SQOR LMNA CTSD SLC4A2 ECI1 PC SNCA CLYBL SYNE1 DPP7 ACE CLIC6 AFDN ABLIM1 ENPP2 ACADM SHISA7 ABCB7 DYNC1H1 SLC12A2 ALDH2 EZR HADHB PCLO HADHA SRCIN1 ETFA ETFB SHANK2 TTR GPRASP2 AQP1 TUFM CAB39L DNAJA2 COX5A LAMP2 MAP6 DST AGAP2 SPTBN4 CAMK2D CAMK2G TMEM65 EPHX1 AK3 PLEC KCNJ13 ACAA2 TANC2

Column: 13195_2022_1127_MOESM22_ESM.xlsx-SYNGO_up_input_list-gene_hgnc_id; 13195_2022_1127_MOESM22_ESM.xlsx-SYNGO_up_input_list-gene_symbol; 13195_2022_1127_MOESM22_ESM.xlsx-SYNGO_annnotations_up_proteins-your_genelist_input; 13195_2022_1127_MOESM22_ESM.xlsx-SYNGO_annnotations_up_proteins-gene_hgnc_id; 13195_2022_1127_MOESM22_ESM.xlsx-SYNGO_annnotations_up_proteins-gene_symbol
Genes (14): CTSD SYNE1 TANC2 AGAP2 PCLO TUFM SNCA NEFM IQSEC1 EZR BSN SHISA7 SHANK2 SRCIN1

Column: 13195_2022_1127_MOESM22_ESM.xlsx-SYNGO_down_input_list-your_genelist_input
Genes (17): GUCY1B1 CAMKV PALS2 CPNE1 BCAN SNX4 NCDN PYGB PYGM ITPKA PPP3CA DBN1 IDE AGL EEA1 APOE KBTBD11

Column: 13195_2022_1127_MOESM22_ESM.xlsx-SYNGO_down_input_list-gene_hgnc_id; 13195_2022_1127_MOESM22_ESM.xlsx-SYNGO_down_input_list-gene_symbol; 13195_2022_1127_MOESM22_ESM.xlsx-SYNGO_annotations_down_proteins-your_genelist_input; 13195_2022_1127_MOESM22_ESM.xlsx-SYNGO_annotations_down_proteins-gene_hgnc_id; 13195_2022_1127_MOESM22_ESM.xlsx-SYNGO_annotations_down_proteins-gene_symbol
Genes (9): GUCY1B1 ITPKA CAMKV SNX4 APOE PPP3CA DBN1 BCAN EEA1
